Paper: PMC9520029
Gene lists read by software from the paper's tables and supplementary files (Rummagene). Names were converted to human gene symbols, whatever the organism studied; row order is not kept.

Column: mmc3.xlsx-Human_GPI-APs-Unnamed_3
Caption: Table S2
Genes (128): CD160 CNTN3 RAET1G BST2 PRND CFC1 CEACAM6 ART4 TNFRSF10C CNTN1 RTN4RL1 TREH CD48 NRN1L GP2 CPO ALPL VNN2 DPEP2 ART3 BCAN RGMB THY1 TECTA PRSS41 LY6G6D NT5E RTN4R ALPI EFNA1 LYPD1 LYPD6B PRNP FOLR2 CNTN5 SPAM1 LY6H LYPD3 CNTN4 EFNA5 MDGA1 LY6D FOLR1 LYPD2 CEACAM5 CDH13 HJV LY6G6C MSLN SEMA7A GFRA1 ACHE ALPP DPEP1 EFNA3 GPC1 PLET1 NRN1 CRIPTO SPRN RGMA ULBP1 MMP17 EFNA2 ULBP3 ART1 CPM GPC3 OMG ALPG FCGR3B OPCML NTNG1 LY6E GFRA3 NTNG2 GLIPR1L1 GFRA4 GFRA2 CD52 GPC6 VNN1 ENPP6 CEACAM7 NTM CD109 LY6L LYPD8 PLAUR MELTF LYNX1 CD24 LY6K XPNPEP2 CA4 OTOA DPEP3 GPIHBP1 CNTN6 CD55 UMOD GAS1 TECTB RECK CD14 MDGA2 ITLN1 CEACAM8 GPC2 PRSS21 LSAMP HYAL2 PSCA RTN4RL2 IZUMO1R BST1 CNTFR CNTN2 CD177 CD59 LYPD5 GPC4 LYPD4 TEX101 MMP25 SPACA4 NEGR1 EFNA4
